Paper: PMC3325141
Gene lists read by software from the paper's tables and supplementary files (Rummagene). Names were converted to human gene symbols, whatever the organism studied; row order is not kept.

Column: v1.xml-Table_1-Symbol
Genes (9): BCL2, BIRC5, COL18A1, EDF1, ESM1, F3, RAF1, SELE, TYMP
